Gene lists read by software from the paper's tables and supplementary files (Rummagene). Names were converted to human gene symbols, whatever the organism studied; row order is not kept.

Genes (29): ANAPC1, ANAPC10, ANAPC4, ANAPC7, ATM, ATR, CDC25B, CDC26, CDC27, CDC45, CDC6, CDC7, CDK5, CDK6, CDK7, CENPA, CENPB, CENPE, CHEK1, CHEK2, TTK, TUBA1A, TUBA4A, TUBB, TUBB2B, TUBB4A, TUBB4B, TUBG2, WEE1
Column: mmc1.pdf-6-CDC20; mmc2.pdf-21-CDC20

Paper: PMC11834096
